Paper: PMC9519376
Source: Rummagene, which extracts columns of genes from supplementary tables. Genes are given as human symbols even where the study used another organism, and not in the table's order.

Column: mmc4.xlsx-21_genes-Unnamed_0
Caption: we identified 21 genes that exhibited both differential DNA methylated regions and gene expression (**Supplementary Table 3**)  Supplementary Table 3Genes with differential expression and methylation
Genes (20): ADGRL2, AFF1, ARHGAP6, CELSR1, INSR, LEPR, MOCS1, MTCL2, NCK1, PAPPA, PRKAG2, QKI, RFX2, SCARB1, SORL1, TERT, TRAK1, TRAPPC9, TTC39C, ZMYM2

Column: mmc4.xlsx-21_genes-Unnamed_1
Caption: we identified 21 genes that exhibited both differential DNA methylated regions and gene expression (**Supplementary Table 3**)  Supplementary Table 3Genes with differential expression and methylation
Genes (14): AFF1, ARHGAP6, CELSR1, INSR, LEPR, MOCS1, PAPPA, PRKAG2, RFX2, SCARB1, SORL1, TERT, TRAPPC9, TTC39C

Column: mmc4.xlsx-21_genes-Unnamed_2
Caption: we identified 21 genes that exhibited both differential DNA methylated regions and gene expression (**Supplementary Table 3**)  Supplementary Table 3Genes with differential expression and methylation
Genes (11): ADGRL2, AFF1, CELSR1, LEPR, MOCS1, PRKAG2, QKI, RFX2, SCARB1, TRAK1, TRAPPC9
